Paper: PMC9303624
Gene lists read by software from the paper's tables and supplementary files (Rummagene). Names were converted to human gene symbols, whatever the organism studied; row order is not kept.

Column: BJD-186-652-s001.docx-0-Gene_IDs_1
Caption: the number of reversed probesets rose to 1069 (99%) and 1182 (98%), respectively. Tables **S1 and S2**  Table S1 Top 50 genes downregulated by bimekizumab in lesional skin at week 8. Table S2 Top 50 genes upregulated by bimekizumab in lesional skin at week 8  Click here for additional data file
Genes (38): ADGRF1 AKR1B10 ARSF ATP12A CCL20 CHAC1 CXCL1 CXCL13 CXCL8 DSC2 GDA GZMB HPSE HYAL4 IGFL1 IL19 IL36A KLK13 KYNU LCN2 LRRC55 MMP1 MUC4 OASL PI3 PLA2G4D PRSS27 REN RHCG S100A12 S100A7A S100A9 SERPINB3 SERPINB4 SOST SPRR3 TCN1 TMPRSS11D

Column: BJD-186-652-s001.docx-1-Gene_IDs_1
Genes (38): ABCA13 ACADL ADAMTSL3 ANKFN1 ANKRD33B BTBD16 BTC C5orf46 C9orf152 CCL27 CLDN8 CNTNAP3 COCH ELOVL3 FAR2 FREM2 GAL GSTA3 HIF3A HMGCS2 HSD11B1 IL37 MACROD2 MSMB MUC7 NPTX1 PM20D1 RAB3B SCIN SLC1A6 SNTB1 SPINK1 SYT17 THRSP TLCD4 TPPP WDR72 WIF1
